Paper: PMC12052135
Gene lists read by software from the paper's tables and supplementary files (Rummagene). Names were converted to human gene symbols, whatever the organism studied; row order is not kept.

Column: pbio.3003084.s012.xlsx-Figure_2B-Unnamed_2; pbio.3003084.s012.xlsx-Figure_2B-Unnamed_11
Genes (5): CSE1L CANX XPO1 TMED9 TMED10
